Paper: PMC11933395
Gene lists read by software from the paper's tables and supplementary files (Rummagene). Names were converted to human gene symbols, whatever the organism studied; row order is not kept.

Column: 41598_2025_95394_MOESM1_ESM.pdf-0-For_RT-qPCR
Genes (31): BMP4 CXCR4 FN1 FZD4 H2AC1 H2AC11 H2AC12 H2AC13 H2AC14 H2AC15 H2AC16 H2AC17 H2AC20 H2AC21 H2AC25 H2AC4 H2AC6 H2AC7 H2AC8 H2AJ H2AL3 H2AP HSP90AA1 HSP90B1 ITGA2 ITGA3 ITGA6 LAMB1 LAMC1 SLC2A1 STAT1

Column: 41598_2025_95394_MOESM1_ESM.pdf-1-MDM2
Genes (5): ARHGEF12 F2R KDM5B PGF VCP

Column: 41598_2025_95394_MOESM1_ESM.pdf-2-For_ChIP-qPCR
Genes (18): ARHGEF12 BMP4 CXCR4 F2R FN1 FZD4 HSP90AA1 HSP90B1 ITGA2 ITGA3 ITGA6 KDM5B LAMB1 LAMC1 MDM2 PGF SLC2A1 STAT1
